Paper: PMC3702535
Gene lists read by software from the paper's tables and supplementary files (Rummagene). Names were converted to human gene symbols, whatever the organism studied; row order is not kept.

Column: pone.0065948.s002.doc-0-Symbol
Caption: expressed during EV71 infection, including 74 up-regulated genes (Table S1) and 87 down-regulated genes (**Table S2**)  Down-regulated genes in EV71-infected SH-SY5Y cells. (DOC)  Click here for additional data file
Genes (86): ABCC3 ADAMDEC1 ADAMTS2 AJUBA AMOTL2 ASH1L BCAN CA5A CCL28 CCN1 CD1C CD28 CD38 CDKL1 CEP43 CLCN5 COX7B2 CPS1 CSF3 CSF3R CSMD2 CYP4A11 DENND3 DPYD ENTREP1 ESRP1 FAM43A FGD3 FNDC5 GABPB2 GCC2 GFRA2 GRP HIF1AN HLTF HSPA2 HTR2B IFNAR1 IRAK1 JSRP1 KCNG2 KCTD5 LAT LGALS14 LIG1 LILRB3 LRTM1 MUC13 NCOR2 NEK4 OCA2 OR14A16 P2RY14 P2RY8 PPBP PRKAA2 RGS6 RING1 SDHAF3 SLC33A2 SOX10 SOX9 SPHK2 STRA6 SUPT3H SYN2 SYNJ2 TADA3 TBX19 TBX21 TCN1 TERF2IP TGFBR1 TGM3 TGM4 TNFSF13B TNP1 TPM1 TPM3 TSPAN12 UBE2V1 VPS36 WIPF1 ZNF155 ZNF691 ZSCAN16

Column: pone.0065948.s001.doc-0-Symbol
Caption: identified 161 genes as being differentially expressed during EV71 infection, including 74 up-regulated genes (**Table S1**)  Up-regulated genes in EV71-infected SH-SY5Y cells. (DOC)  Click here for additional data file
Genes (67): ACIN1 ALDH1L2 BRMS1L C5orf15 CCDC88A CCN5 CCNI CDC25A CDC42SE2 CDK2 CFAP410 CHEK2 CIBAR2 CNTN1 CTBP2 DEFB123 DIAPH1 DMC1 EIF4H ETV1 FBXO3 FFAR4 GLIPR2 GTF3C3 HHAT HNRNPH2 HOMER2 HSPA13 ING1 JUND KAT6A KLF15 L3MBTL2 MACF1 MAGOH MAN2C1 NDEL1 NGRN NLGN1 OGFR PAM PCYT2 PKN2 PPP4R2 PWP2 RPL37 SF3B3 SGK1 SLC25A27 SLC6A5 SMARCC1 SMC1A SMR3A STEAP2 SULT1C2 SUSD2 TAF15 TMC2 TP53TG5 TRDMT1 TTC8 TUT4 VAMP3 VIT ZBTB22 ZNF410 ZSCAN21
